Paper: PMC8176915
Gene lists read by software from the paper's tables and supplementary files (Rummagene). Names were converted to human gene symbols, whatever the organism studied; row order is not kept.

Column: peerj-09-11512-s004.docx-0-Name
Caption: 25 hub genes were screened out with the Degree method using CytoHubba (Fig. 2B, **Table S4**)  Hub genes screening25 hub genes screened by CytoHubba ranked by Degree method  Click here for additional data file
Genes (25): QRFPR, NR1H4, IGFBP1, SCG2, SERPINC1, AMBP, CCN1, NTS, PTH1R, HRH1, ALB, ADRB2, NMU, ADCY1, ITIH2, APOA1, TF, APOB, TTR, CNR1, FGB, LPAR1, GC, CALCB, APOH
